Paper: PMC12090931
Gene lists read by software from the paper's tables and supplementary files (Rummagene). Names were converted to human gene symbols, whatever the organism studied; row order is not kept.

Column: Table_1.docx-0-Table_S1_The_primer_sequences_of_selected_candidate_genes_in_RT_qPCR
Genes (11): ACSL1 CCN3 CXCL8 FAM180A GAPDH LTF MMP2 MMP9 PDGFB PI15 PTGS2
